Gene lists read by software from the paper's tables and supplementary files (Rummagene). Names were converted to human gene symbols, whatever the organism studied; row order is not kept.

Genes (18): CA9, COXFA4L2, CPM, EGLN3, FA2H, KCNMB4, LOX, N4BP3, PCDH1, PFKFB4, PPFIA4, PXYLP1, RASD2, RASSF2, REEP2, SLC2A3, SLC6A12, TNS4
Column: mmc8.xlsx-Table_S2-Unnamed_1

Paper: PMC10907170
